Gene lists read by software from the paper's tables and supplementary files (Rummagene). Names were converted to human gene symbols, whatever the organism studied; row order is not kept.

Genes (8): RPS18, RPS21, RPS24, RPS25, RPS19, RPS15, RPS16, RPS20
Column: mmc1.pdf-22-S10

Paper: PMC11876914
